Paper: PMC9121402
Source: Rummagene, which extracts columns of genes from supplementary tables. Genes are given as human symbols even where the study used another organism, and not in the table's order.

Column: v1.xml-Table_1C-Gene
Genes (7): DMD DSG2 KCNH2 LAMA4 MYBPC3 RBM20 TXNRD2
